Paper: PMC6182247
Source: Rummagene, which extracts columns of genes from supplementary tables. Genes are given as human symbols even where the study used another organism, and not in the table's order.

Column: eht-33-3-e2018016.nxml--Groups
Caption: a significant increase in relative liver weight in the 200 mg/kg EGb761 group (G4) (**Table 4**)  Absolute/relative organ weight in immature female rats exposed to Ginkgo Biloba extract (EGb761)G1G2G3G4G5G6G7G8G9G10G11G12G13G14G15
Genes (8): CLIC1, BAG6, C6orf47, PRB3, PPT2, MSH5, GPANK1, WHR1
